Gene lists read by software from the paper's tables and supplementary files (Rummagene). Names were converted to human gene symbols, whatever the organism studied; row order is not kept.

Genes (10): CUL3, GPR157, HACE1, HARS1, PCDHA2, PCDHB2, PTGDR, RERE, SRA1, WDR55
Column: 41398_2024_3098_MOESM1_ESM.pdf-2-Gene_s

Paper: PMC11446931
